Gene lists read by software from the paper's tables and supplementary files (Rummagene). Names were converted to human gene symbols, whatever the organism studied; row order is not kept.

Genes (6): SELP GUSB NCF2 RAC2 HIF1A NCF4
Column: SupplementaryFile2.docx-1-Gene_name

Genes (12): SDC1 NCF2 HIF1A SELP TPSAB1 RAC2 CD8A CD68 CD34 NCF4 CD163 MPO
Column: SupplementaryFile2.docx-2-Antibody

Genes (18): TYROBP PECAM1 SELP VCAM1 SELL RAC2 CCL2 ICAM1 HIF1A HMOX1 CXCR4 SYK ITGB2 PTPRC CYBB CSF1R NCF2 NCF4
Column: SupplementaryFile2.docx-6-Gene; SupplementaryFile2.docx-7-Gene

Genes (5): NCF2 NCF4 HIF1A RAC2 SELP
Column: SupplementaryFile2.docx-8-Gene

Paper: PMC13553475
